Paper: PMC12843955
Gene lists read by software from the paper's tables and supplementary files (Rummagene). Names were converted to human gene symbols, whatever the organism studied; row order is not kept.

Column: microorganisms-14-00197.nxml-Table_2-PCRID
Genes (7): KRT3, KRT7, C2, KRT4, C3, KRT1, KRT5
